Paper: PMC3485261
Source: Rummagene, which extracts columns of genes from supplementary tables. Genes are given as human symbols even where the study used another organism, and not in the table's order.

Column: pone.0046600.s008.docx-0-MARSON_FOXP3__TARGETS__STIMULATED_UP
Caption: MSigDB Genesets associated with FoxP3, CTLA-4 and TGFß.(DOCX)  Click here for additional data file
Genes (22): MLLT3 PTPN22 LPXN EEA1 DAP TGIF1 POU2AF1 ITK PTGER4 EVI2B CYTIP SLC17A6 ZFP36L1 JAK2 ANXA1 IL2 TNFRSF19 MBP ZAP70 TNFSF14 ADAM10 CRTAM

Column: pone.0046600.s008.docx-0-MARSON_FOXP3__TARGETS__STIMULATED_DN
Caption: MSigDB Genesets associated with FoxP3, CTLA-4 and TGFß.(DOCX)  Click here for additional data file
Genes (9): PLIN2 DNAJB4 DNTT FOXO3 LTB CPEB2 LY6S TEC RAMP1

Column: pone.0046600.s008.docx-0-MARSON_FOXP3__TARGETS_UP
Caption: MSigDB Genesets associated with FoxP3, CTLA-4 and TGFß.(DOCX)  Click here for additional data file
Genes (58): RAC2 MCL1 XCL1 CD24 CRIP1 LY6S OSBPL9 PSMB8 CD81 ITGAV GM2A PPM1B S100A10 NCF4 RCSD1 ECM1 CAPG SH3BGRL ARHGAP9 TIAM1 MYO1C PLIN2 MKNK2 TGFBR1 MAPRE2 RAMP1 S100A6 ZNF260 S100A4 ITM2C CELF2 EPHX1 SLC2A3 MYH9 HNRNPLL TNFRSF4 SAMHD1 RGS16 VIM SNX18 IRF8 HACD3 NHERF1 NKG7 ETS1 LRRC8C PDZK1IP1 CSNK1D ENO3 CORO1A TNK2 CD2 STK10 PDLIM2 DDIT4 CYB5A HADH SERINC3

Column: pone.0046600.s008.docx-0-MARSON_FOXP3__TARGETS_DN
Caption: MSigDB Genesets associated with FoxP3, CTLA-4 and TGFß.(DOCX)  Click here for additional data file
Genes (38): IL2 EMB RCL1 CDV3 ITK ETF1 DUSP6 TNFSF11 STX6 IFNG SLC29A1 FOXP1 TGIF1 PTPN22 RNF4 NOLC1 GADD45B NFATC1 FAM107B ZFP36L2 BZW1 POLR1D GCH1 RNF19A DENND2D JAK2 MYC M6PR DDT CDT1 ENC1 RGS2 ALS2 GSTT2 POU2AF1 ZAP70 MBP ITM2A

Column: pone.0046600.s008.docx-0-BIOCARTA_TCRA__PATHWAY
Caption: MSigDB Genesets associated with FoxP3, CTLA-4 and TGFß.(DOCX)  Click here for additional data file
Genes (13): TRB CD247 TRA LCK CD4 ZAP70 CD3E FYN HLA-DRB1 PTPRC CD3D CD3G HLA-DRA

Column: pone.0046600.s008.docx-0-BIOCARTA_TCR__PATHWAY
Caption: MSigDB Genesets associated with FoxP3, CTLA-4 and TGFß.(DOCX)  Click here for additional data file
Genes (46): CD3G SOS1 CD247 MAP2K4 PLCG1 LCK ZAP70 GRB2 NFATC2 PPP3CA RASA1 ELK1 JUN PIK3CA PIK3R1 PIK3CG CALM1 CALM3 PRKCA CD3E NFKBIA MAPK8 RELA RAF1 SHC1 HRAS MAP2K1 PPP3CC NFATC1 MAP3K1 FOS TRB NFKB1 CD3D VAV1 MAPK3 PTPN7 RAC1 PPP3CB PRKCB TRA FYN CALM2 NFATC4 LAT NFATC3

Column: pone.0046600.s008.docx-0-BIOCARTA_CTLA4__PATHWAY
Caption: MSigDB Genesets associated with FoxP3, CTLA-4 and TGFß.(DOCX)  Click here for additional data file
Genes (21): CD3D ICOS CD28 PIK3R1 PTPN11 LCK TRA CD80 ITK CTLA4 CD3E ICOSLG GRB2 HLA-DRB1 HLA-DRA CD247 CD3G PIK3CA CD86 TRB IL2

Column: pone.0046600.s008.docx-0-BIOCARTA_TGFB__PATHWAY
Caption: MSigDB Genesets associated with FoxP3, CTLA-4 and TGFß.(DOCX)  Click here for additional data file
Genes (19): SMAD7 CREBBP APC TAB1 SMAD2 EP300 ZFYVE9 SMAD3 TGFB2 MAP2K1 TGFBR2 MAP3K7 TGFB1 SMAD4 SKIL CDH1 TGFB3 TGFBR1 MAPK3

Column: pone.0046600.s008.docx-0-JAZAG_TGFB1__SIGNALING_UP
Caption: MSigDB Genesets associated with FoxP3, CTLA-4 and TGFß.(DOCX)  Click here for additional data file
Genes (102): SYNGR4 IL11 ILF3 INSL6 CCPG1 BUD31 TINF2 TIMM8B HLA-A CRABP2 MAP2K1 KIF4A GSR MRPS31 CCL5 CELF2 ITGB7 DVL3 CASP3 PRDX2 SLC35B1 CORIN CHORDC1 ABCD1 L1CAM NUDT21 PTK7 ST8SIA4 CCN6 ALDOC SEC22A MT3 NRG1 RASAL2 SEC23IP IL9 FSCN2 SLC6A11 PDZK1IP1 FBXW10B PLP1 ERLIN2 STRAP SLC12A7 PIGN HEMK2 GTF3C4 PMP22 FEZ2 DAP3 EMILIN1 SUPT16H CNIH1 KPNA6 GMEB1 PKIG GFER GCM2 EBP CAPN9 ATP6V0A2 MED14 NUP50 NEU3 PRELID1 TIMELESS CPSF4 TGM5 KCNQ4 IL12A PTPN22 YAF2 ATF5 GTF2H2 RGS17 DNAAF11 RAPGEF3 CCDC85B TOPORS RNF24 LPCAT3 FARS2 BAG5 SRCAP GPR75 AASS CSF2RB EHMT2 HSF2BP CCNE1 VPS4A WIF1 CCNH CNPY3 PTPRH LSM5 SLC22A7 SPON2 PWP1 ABCB8 WBP4 ABHD2

Column: pone.0046600.s008.docx-0-JAZAG_TGFB1__SIGNALING_DN
Caption: MSigDB Genesets associated with FoxP3, CTLA-4 and TGFß.(DOCX)  Click here for additional data file
Genes (34): ARID3B CSDE1 CCL27 CWC27 SIGMAR1 FGF6 USP25 SAP18 SUFU EEF1A1 ABO NAB2 TOP2A H2AC13 PCGF2 ATP2B2 CD244 MYL11 KCNMB1 SERPINF2 OAZ3 FLRT1 PLA1A PSMC3 P2RX6 PCF11 ZBTB14 LSR CLCN7 C5 GLRX2 GHRL STOML2 RNH1

Column: pone.0046600.s008.docx-0-JAZAG_TGFB1__SIGNALING_VIA__SMAD4_UP
Caption: MSigDB Genesets associated with FoxP3, CTLA-4 and TGFß.(DOCX)  Click here for additional data file
Genes (102): COG2 PCGF2 RAB4B HMGA1 MYL11 C1QB STK25 IFI35 MYBL2 UBA2 CDIPT LHX2 KRT38 SERTAD1 PDZK1IP1 PTMA HS3ST3A1 SLC23A1 TP53I11 VCX MRPL48 FXR2 GPR37L1 PKIG CNIH1 MPDU1 CELF2 SATB1 MRPL4 RACK1 TPPP3 SPINK5 OR10H2 YWHAE CDH6 CNPY3 MYO18A PEG3 GABRB1 HEBP1 NUP153 TOM1 LSP1 NOSIP TSPOAP1 WDR45 CYP1B1 GPR45 FKBP8 PAX9 CRADD ARHGEF5 WIPI2 CAMK2B IGF2BP1 POP7 EIF1 PGRMC2 LBX1 LPAR2 MUC6 OSGIN1 RAMP1 PADI3 APH1A DAXX SRRM1 HGF EP300 NPRL2 FGF12 GLRX2 HDAC4 JPT1 ERCC5 GRHPR KLK11 ENO1 HCN4 CAB39 ACTB C5AR1 CGA UBIAD1 ITIH3 CELSR3 MRPS31 SRCAP PILRA COPZ1 TOM1L1 GATA4 RFX4 CD27 CDK20 MBD1 MYO1F PTPRC NAMPT CBX5 NOCT TP53

Column: pone.0046600.s008.docx-0-JAZAG_TGFB1__SIGNALING_VIA__SMAD4_DN
Caption: MSigDB Genesets associated with FoxP3, CTLA-4 and TGFß.(DOCX)  Click here for additional data file
Genes (64): CNKSR1 LCP2 LTA SLC22A6 SNX10 CNOT9 C5 CDK17 CDK18 NID2 AGPAT1 CYB5A ST6GALNAC2 SHISA5 FBXW10B VAPB DRD2 CLEC11A UNC119 CD1A RPL13A MST1 ITGA6 CCNE1 LIF S100A1 BYSL TUBA1B GUCY2F MFNG PAK3 TNFRSF10A RBMX2 FLT3LG CCL27 RASSF1 JAG2 ABCD1 SYNGR2 ACKR1 AIM2 HSPA4 VIL1 PTK7 GALR1 NRG1 ITGB7 PHLDA1 SH3BP2 POU2F2 PTCH1 PNOC NEMF RBP4 SF1 CLDN4 PKLR SCAMP3 MAPK7 BMP2 SPI1 KCNMB1 PDGFRB PRODH

Column: pone.0046600.s008.docx-0-REACTOME__IMMUNOREGULATORY_INTERACTIONS
Caption: MSigDB Genesets associated with FoxP3, CTLA-4 and TGFß.(DOCX)  Click here for additional data file
Genes (73): KIR2DS1 TRB CD8B HLA-C CD3E HLA-B MICA CD34 LILRB3 ICAM4 SELL CD200R1 LILRB4 ULBP3 KIR2DL2 HLA-E ICAM3 CRTAM CD226 B2M TYROBP ITGAL CD8A CD3G LILRA1 KIR2DL1 KIR3DL2 CXADR KLRG1 CD40 CD81 CD40LG TRA LILRB2 NECTIN2 ITGB7 CD160 HLA-G LILRB5 RAET1E PVR ULBP1 HLA-A KIR3DL1 ICAM2 KIR2DS2 KLRC1 KIR2DL4 CD3D KLRK1 CD247 JAML KIR2DL3 MICB KLRD1 FCGR2B MADCAM1 ITGB1 CD19 HCST ICAM1 C3 ITGB2 CD200 ITGA4 ULBP2 CDH1 CD96 IFITM1 HLA-F FCGR3A LILRB1 VCAM1

Column: pone.0046600.s008.docx-0-REACTOME_CTLA4__INHIBITORY__SIGNALING
Caption: MSigDB Genesets associated with FoxP3, CTLA-4 and TGFß.(DOCX)  Click here for additional data file
Genes (21): SRC PPP2CA PPP2R5B LYN CD86 PPP2R5A PPP2R5D LCK PPP2CB PPP2R1B FYN PTPN11 AKT3 CD80 PPP2R5C AKT2 AKT1 YES1 CTLA4 PPP2R1A PDPK1

Column: pone.0046600.s008.docx-0-V_SMAD4_Q6
Caption: MSigDB Genesets associated with FoxP3, CTLA-4 and TGFß.(DOCX)  Click here for additional data file
Genes (173): FOXB1 ARID1A MYLK DHX40 DUSP5 HOXA10 BNC2 EIF4A1 PPP3CB IL17RC NFATC4 RGS3 NFKB2 NAB2 DLGAP4 CGB7 ABCA1 ERO1B WDR13 RPS8 LDB1 TBX6 SP8 TBX5 HOXA9 AP2M1 SST RASAL2 NXPH3 OTX2 HYAL2 HOXA3 LMO4 POLD4 PSMC5 WASF2 PBX3 ARHGEF19 CDH13 UBE2E1 USP2 VDR CACNA1G RHOQ PIEZO1 TMEM25 PAK3 CLC SLC22A17 NR1D1 SNX12 PCBP4 PURA PAX1 ZNF410 BAHD1 IL23A POLR2I DCTN1 SLC25A14 CALD1 CDK6 FMO2 MCRS1 DHRS3 TNFRSF12A AKAP4 ATP6V1E2 NR2F1 CASKIN2 ADORA2B EVX1 ADAMTS4 GBA2 LGI1 LOXL3 EEF1A1 TRAF3 PLA2G2F RAB1B SSBP3 P3H4 HHEX TNS2 KCNH6 PTBP2 AGER MEF2C ACACA LHX4 ZNF282 CRK LMO1 EPC1 ZNRF2 CBFA2T3 MEIS2 ADAMTSL1 FGF16 CHRM1 DACH2 GNB2 PHF8 KIRREL3 MAF CREB1 RORA CXADR TRPS1 RALA AMMECR1 WNT1 FGF4 SLC12A5 ETV4 POU4F3 TRIM8 AVP COL1A2 VGF FOXI1 FASTK TCF4 PFN2 PDGFRA CALM1 FKBP10 POU2AF1 COL25A1 TRIM3 NTRK3 DOK1 TREML2 ELOVL5 GDF1 SULF1 SUV39H2 KCTD15 KLF7 RTN3 CACNG3 PRKCZ DIABLO PHF12 PPP2R2B FLI1 IRS1 PRKAG1 HOXA6 HOXB1 VAPA FLRT1 EPHA2 LHB CA9 ATP2A2 KMT2E WNT3 CLOCK SRSF6 APBB1 THRA KCNN2 SIPA1 YPEL1 PPP3CA LAMC2 RPS6KA3 EPHB1 MMP11 MAFB UBE4B NOTCH3

Column: pone.0046600.s008.docx-0-BIOCARTA_IL2RB__PATHWAY
Caption: MSigDB Genesets associated with FoxP3, CTLA-4 and TGFß.(DOCX)  Click here for additional data file
Genes (38): IKZF3 IL2RB PIK3R1 E2F1 HRAS PIK3CG SOCS3 GRB2 MAPK1 STAT5A AKT1 SHC1 SYK JAK3 IL2RA JAK1 PIK3CA SOS1 PTPN6 FAS SOCS1 IRS1 IL2RG MYC RPS6KB1 FASLG CFLAR STAT5B FOS PPIA BCL2L1 BCL2 RAF1 BAD MAPK3 CBL NMI CRKL
